Gene lists read by software from the paper's tables and supplementary files (Rummagene). Names were converted to human gene symbols, whatever the organism studied; row order is not kept.

Genes (110): DDX11, SCRIB, NARS1, EIF4H, ANXA11, SRSF11, NMT1, RARS1, CKAP4, CDC25B, EMG1, HK1, FASN, PDCD11, DHCR24, VDAC1, MAP2K5, RASSF7, PSMD1, POLD1, PHKG2, POLG, SEC24C, NSDHL, EZR, DDX10, MTHFD1, CCNE1, RRP1B, CAD, KDM5C, SCAP, BYSL, CDC37, SOX4, RXRA, SKIC2, CLTA, ALG3, FGFR3, SLC29A1, FDFT1, RELA, HSF1, H1-10, BMS1, SSRP1, BRD2, GTF3C2, ATIC, LMNB2, DNTTIP2, DUSP1, RPIA, SON, MANF, SMARCA4, AIMP2, SLC1A3, HCFC1, MRPS12, PRKACA, MOGS, UBAP2L, FKBP4, TCOF1, BOP1, GCSH, PPM1F, GAL, EIF3B, NDRG1, RABEPK, FARSA, SAFB, EIF4G1, U2AF1, SF3A3, TAF1C, HSP90B1, DDT, CCND1, TRAP1, NOLC1, PMPCA, SNRPA1, MLEC, AGPAT2, POLRMT, SNRNP70, CHAF1A, NME3, SLC7A5, PKN1, MCM2, DNAJC7, SMAD6, EIF2B2, EIF3E, NUP214, RAE1, XRCC5, PPAT, CTPS1, CCDC85B, PIEZO1, AP3D1, SF3B2, CHD4, PWP2
Column: bcr3625-S1.xlsx-Probe_Mapping_by_Figure-MSigDB_symbol
Caption: Patient and primary tumor characteristics are presented in Additional file **1**  Additional file 1Assorted Tables. 1. Cohort characteristics. 2. Probe mapping by figure. 3. GSEA output. 4. Cell line panel BD-L values. 5. IPA networks. 6. IPA bio functions  Click here for file

Genes (111): PPAT, SMAD6, MTHFD1, SMARCA4, SLC29A1, SLC1A3, TCOF1, HK1, PRKACA, TAF1C, AIMP2, HCFC1, PSMD1, PMPCA, PKN1, VDAC1, ATIC, EIF2B2, ANXA11, SKIC2, GCSH, NDRG1, SCAP, DDX10, DHCR24, DNTTIP2, MRPS12, BOP1, FKBP4, NARS1, BRD2, SRSF11, RPIA, CHAF1A, RXRA, FDFT1, LMNB2, FGFR3, SF3B2, MOGS, ALG3, FASN, NSDHL, RAE1, XRCC5, PPM1F, FARSA, RABEPK, CCNE1, CDC25B, EIF4G1, U2AF1, DDT, TRAP1, PIEZO1, RASSF7, CDC123, SAFB, NMT1, EIF3E, AP3D1, MLEC, CKAP4, RELA, RARS1, BMS1, DUSP1, UBAP2L, KDM5C, CCDC85B, GTF3C2, NME3, SNRPA1, SF3A3, BYSL, NUP214, HSF1, NOLC1, CHD4, HSP90B1, SOX4, CAD, PHKG2, SEC24C, SNRNP70, MAP2K5, POLD1, H1-10, AGPAT2, PDCD11, EMG1, DNAJC7, EIF3B, CCND1, SLC7A5, EZR, GAL, MCM2, POLRMT, MANF, SSRP1, CDC37, SON, DDX11, EIF4H, SCRIB, PWP2, CLTA, CTPS1, POLG, RRP1B
Column: bcr3625-S1.xlsx-Probe_Mapping_by_Figure-Official_symbol

Paper: PMC4053087
